Paper: PMC4315311
Gene lists read by software from the paper's tables and supplementary files (Rummagene). Names were converted to human gene symbols, whatever the organism studied; row order is not kept.

Column: 1755-8794-8-S1-S2.nxml--Genetic_markers
Genes (7): FAAH, TCF7L2, GIPR, IARS1, FTO, ADIPOQ, PPM1K
